Paper: PMC5684976
Gene lists read by software from the paper's tables and supplementary files (Rummagene). Names were converted to human gene symbols, whatever the organism studied; row order is not kept.

Column: main.nxml--Unnamed_0
Caption: tissue revealed strong positive correlations between two macrophage adhesion molecules, FKN and osteopontin (OPN) (**Table 3**)  Correlations between inflammatory markers in adipose tissueOPNPCCL8CCL2IL1bCCL20
Genes (5): CCL8 OCA2 CCL20 SPP1 CCL2
